Paper: PMC7520342
Gene lists read by software from the paper's tables and supplementary files (Rummagene). Names were converted to human gene symbols, whatever the organism studied; row order is not kept.

Column: JCMM-24-9853.nxml--Gene
Caption: changes in gene expression, RNA‐seq was performed at each stage of differentiation in the ND**2**  Most significant DEGs in aggregated ALIw3/w5 compared to all other stages of differentiationATP1A1MALAT1COL1A2SERPINA1ITGB1CEACAM6B2MH19SPP1SERPINA3CDH1NEAT1KRT8CFTRC3ATP1B1TNFAIP2SPTBN1ALDH1A3
Genes (16): CFTR, SPTBN1, COL1A2, ATP1A1, KRT8, SPP1, ALDH1A3, SERPINA3, SERPINA1, ITGB1, CDH1, ATP1B1, TNFAIP2, CEACAM6, C3, B2M
